Paper: PMC8106157
Gene lists read by software from the paper's tables and supplementary files (Rummagene). Names were converted to human gene symbols, whatever the organism studied; row order is not kept.

Column: 13040_2021_Article_261.nxml--ID_t_P
Caption: We analysed the relationship between genetic characteristics and clinical parameters (Table **2**)  The relationship between clinical factors and risk scores or the expression of seven prognostic related immune genes in hepatocellular carcinomaFutimeFABP6MAPTBIRC5PLXNA1CSPG5SPP1STC2Risk Score
Genes (7): BIRC5, CSPG5, FABP6, MAPT, PLXNA1, SPP1, STC2
